Paper: PMC5715211
Source: Rummagene, which extracts columns of genes from supplementary tables. Genes are given as human symbols even where the study used another organism, and not in the table's order.

Column: bonejointres-06-577.nxml--Osteotomy
Caption: osteotomies. Mean maximum linear deviation was 4.9 mm (p < 0.001) for all osteotomies (**Table I**)  Mean and standard deviation (sd) distances (mm) in osteotomies, comparing freehand versus patient-specific instrumentsSISA1SA2ISCHPI1PI2
Genes (5): SERPINA1 SERPINB1 SI STAG1 STAG2
